Paper: PMC4637210
Gene lists read by software from the paper's tables and supplementary files (Rummagene). Names were converted to human gene symbols, whatever the organism studied; row order is not kept.

Column: aging-07-854.nxml--Pif_VMY
Caption: or absence of Pif. RNA sequence analysis revealed an increase in expression of calpain **1**  Top 25 genes altered in the presence of Pifithrin α plus VMY vs. VMY aloneDown-regulatedFIGFANGPT4GSK3AINCA1TNFSF14GDF15HGFBIRC3LIFNTF3DRD2SNCGMAGEA9ZNF385DCRIP3TNFSF15NAP1L6TENC1NRCAMDNAJB7MAGEB2PPAPDC2PRSS12CFLARGADD45A
Genes (23): AKT1, ARHGEF18, BIK, BRAT1, CBX6, CBX7, CIDEB, CISH, ERBB2, ERBB3, FADD, FASTK, HDAC4, MAP3K9, PRSS54, RASSF4, SRC, TNFRSF10D, TNFRSF25, TP63, TP73, TRPM8, UNC5B

Column: aging-07-854.nxml--Unnamed_2
Genes (24): ANGPT4, BIRC3, CFLAR, CRIP3, DNAJB7, DRD2, GADD45A, GDF15, GSK3A, HGF, INCA1, LIF, MAGEA9, MAGEB2, NRCAM, NTF3, PLPP6, PRSS12, SNCG, TNFSF14, TNFSF15, TNS2, VEGFD, ZNF385D
